Gene lists read by software from the paper's tables and supplementary files (Rummagene). Names were converted to human gene symbols, whatever the organism studied; row order is not kept.

Genes (11): APC, CD44, CDH13, EPHX3, GSTP1, HOXD3, NPBWR1, PITX2, PTGS2, RASSF1, RUNX3
Column: v1.xml-Table_2-Candidategene

Paper: PMC4082437
